Source: Rummagene, which extracts columns of genes from supplementary tables. Genes are given as human symbols even where the study used another organism, and not in the table's order.

Genes (35): MTUS1, RBPMS, THBS1, NOTCH2, SLC34A2, CSMD1, CD44, CDH1, POFUT3, SDC4, CFH, ALB, PTN, NSD3, APP, SOX6, ATP1B1, CD74, PVALB, ASPH, CCT6B, SPIDR, CXADR, DLGAP2, FRY, SLC4A4, TNFRSF10D, VTCN1, ADAMTSL3, GTF2E2, SLC3A2, AGRN, TNFSF15, VAMP2, ST14
Column: NIHMS2055226-supplement-Supplementary_Material.pdf-28-Unnamed_0

Paper: PMC11878197
